Paper: PMC6191451
Gene lists read by software from the paper's tables and supplementary files (Rummagene). Names were converted to human gene symbols, whatever the organism studied; row order is not kept.

Column: 41598_2018_33599_MOESM4_ESM.xlsx-N67-Unnamed_0
Caption: these pathways were up-regulated day 1 p.i., but down-regulated day 4 p.i. (Supplementary Table **S3**)  Dataset 3
Genes (118): NFATC1 TAP2 NOTCH4 STAT3 PIK3CG LIG1 BCL2 MCM5 ISG15 STAT2 NFIL3 CCR5 OAS1 ATM CD19 NLRC5 DBF4 IL10 IL12A IL1A CXCR4 MCM2 IL6R CD3E RPA3 POLA2 FAS IL33 TAPBP IFNB1 CSF1 TNF TIMD4 IL15 CDC7 TNFSF13 IRF9 TLR7 PSMB6 CDK14 PSMB8 STAT1 IFI35 MCM4 TGFBR3 MAP3K14 CD274 CXCR3 PSMB9 MCM6 TNFRSF4 CD74 KLRD1 LTA IL1RN RPA2 JUN CDC6 CD28 POLE CDK2 CD79B SOCS1 BAX PDIA3 TNFRSF17 IRF1 TGFBR2 RPA1 PIK3R1 NOTCH1 IL18R1 TOP2A SOCS3 CD3D PSMB5 GFI1 IL27RA IL2RG CALR ORC5 CD40 ICAM1 HAVCR2 TGFB1 IFIT1 TNFRSF13C CIITA CCL21 PIK3C3 CDC45 GAB1 CDK1 CD79A IFNG IL10RA ORC6 RELB IFNGR1 IFITM3 TGFBR1 CD86 CD3G CCR3 IL7R IL1B ICOS CDK19 TAP1 NFKB1 PRIM2 LTB IFIT3 IFITM2 CHEK2 MCM3 IL7 MCM7

Column: 41598_2018_33599_MOESM4_ESM.xlsx-17XNL-Unnamed_0
Caption: these pathways were up-regulated day 1 p.i., but down-regulated day 4 p.i. (Supplementary Table **S3**)  Dataset 3
Genes (67): TGFBR3 CD79B IL10 SOCS3 PRTN3 NOTCH4 CIITA IL7R HAVCR2 PDIA3 STAT3 CD3E TAP2 IFNGR1 STAT1 IL1B IFNG PIK3R1 TNFRSF4 ICAM1 IL27RA TAP1 RELA CCR3 IFIT3 PSMB9 TRAF3 LTB TLR2 IL21 CD40 CD28 CD274 TIMD4 CXCL13 TNFRSF17 NFATC1 PSMB5 ISG15 CD86 TBX21 IL33 ICOS CD79A CXCR3 TNFSF13B IL10RA RELB CCL21 IL18R1 IL7 CCR5 NFKB1 IL10RB CD74 TGFBR2 IFIT1 IL12A IRF1 NLRC5 BCL2 CALR MAP3K14 TGFB1 IL6R PRF1 PSMB8

Column: 41598_2018_33599_MOESM6_ESM.xlsx-D1-Upstream-Unnamed_0
Caption: leading to activation of IRF3/7, STAT1/2, and IFNAR and production of IFN-α/β (Supplementary Table **S5**)  Dataset 5
Genes (338): IL2 SIM1 PRKACA CDKN2A APP ARHGAP21 STAT2 RGS1 IFNA6 S100A8 DUSP1 MAPKAP1 IL1A TRPV4 IFNA10 CD28 SAMSN1 IFNAR1 PTPRJ SASH1 CXCL1 LEP NFKBIA IL37 IKBKB FADD RIGI TYROBP IFNK IL10 NEK6 ETS1 PRL CRKL HMGB1 TNK1 FGF7 TRAIP ECSIT IL12B JAG2 ZNF106 APOE LIF CHRNA7 CHUK TSC22D3 IL13 NR3C1 ADAMTS12 IFNA8 NGF IRF7 IL17F NFATC2 MYD88 LGR4 JAK1 EIF4E PIK3CG MAP3K14 CREB1 IL6R IFNG IFNL1 MAPK7 GFI1 PLK4 IL32 RELA JUN SOCS1 C3 SUMO3 ARNT2 CXCL12 NR1H2 TET2 LRP1 RAC1 EDN1 MAP2K7 ACKR2 TLR9 DNASE2 PRDM1 CD40LG VTN IFNB1 TLR8 SCD TNFAIP2 REL EGF CD40 ADRB3 PPRC1 PARP9 CD2 UBE2I CXCL3 GPR84 AGT PARP1 IKBKE USP18 LILRB4 VSIR PRKCE PRKCA HMOX1 PLAUR AIMP1 OGG1 SOAT1 SOCS3 FN1 ARRB2 CSF2 CSF1 TLR7 PDGFB RNF216 IFNA5 KLK5 MAVS CXCL2 F2 TNFSF10 IFNA4 IFNL4 SAA1 TNFSF11 DICER1 TNFAIP3 CTSS PTPN22 IRF4 PTGER4 NFATC1 ERBB2 CD244 PLAU SMAD7 IFNAR2 PPARD MARK2 VCAN EGR1 TRIM24 CCL3 IFNA7 FZD9 TLR4 MAP2K4 MAP3K7 TARDBP PDX1 RIPK3 RIPK2 CD38 IRF1 IFNA16 CXCR4 SPIB FCGR2A RNASE2 SMARCA4 PRKCB SRC PAF1 NCR1 NR1H3 TRIM21 MET TNFRSF8 CARM1 IFNA2 F2RL1 IL24 IFNL3 CCL5 IL18 MTPN VIPR1 INS FOXO1 PIAS4 IL6 CORT NOS2 TICAM1 TRAF3IP2 BAX TRADD VIP MTOR CCR5 KRT17 SAFB CREBBP IL27 PF4 MIF STAT1 ALB ANKRD17 IFNA21 NODAL C5 IL15 MAPKAPK2 LTB4R SMAD3 TLR3 GPX1 OSM ABCG1 MAP2K3 IL17A IL5 TRAF6 S100A9 CNR2 ZFP36 AKT1 CCL11 ABCB4 IL1RN HRAS STAT4 IL23A PIK3R1 MVP TBK1 CCL2 PLK2 NR5A2 IFNA14 IL33 IRF3 EIF2AK3 LAMA5 CEBPB CXCL10 RARRES2 HSD11B1 TNFSF12 CGAS MAPK8 COL18A1 IFI16 NFIL3 CAMP PLCE1 COCH ANGPT2 NFKB1 F3 IL3 TLR6 PLG PLAAT4 PGF BCL6 PLAT MSC MAP2K1 IL1B SFTPA1 CD4 IKBKG CD14 TLR5 IRF5 ADORA2A NBEAL2 MAPK1 IL7 PIK3R2 IL10RA SIGIRR BAK1 IFNE IRAK4 SIRT1 NR3C2 KITLG APOA1 NKX2-3 EBI3 MLX ZBP1 TREX1 PTGS2 CD44 RDH8 ID2 F2R CCN1 DOCK8 NLRP3 RPSA IL21 MAPK14 TAB1 C5AR1 PPT1 FFAR3 IL22 ELANE TNFRSF1A PTPN6 IL12A PPIF JAK2 CLEC7A FOXL2 ATF4 FGF2 TGM2 NRAS SELPLG TAC1 ICAM1 TNFRSF1B NOD2 FLT3LG ZC3H12A TLR2 EIF2AK2 KLF6 LCN2 MAP3K1 HSPD1 SNCA TNF NAMPT

Column: 41598_2018_33599_MOESM6_ESM.xlsx-D1-Upstream-Unnamed_10
Caption: leading to activation of IRF3/7, STAT1/2, and IFNAR and production of IFN-α/β (Supplementary Table **S5**)  Dataset 5
Genes (31): BNIP3L IL10 PTGER2 CA4 MYBL2 E2F1 FOXM1 TCF3 SOCS1 S100A6 TRIM28 EWSR1 KCNK9 TBX2 RBL2 EGFR GATA1 PTGER4 MYC CSF2 NUPR1 ARHGAP21 TRIM24 HIPK2 ERBB2 EPO E2F3 ABCB6 CDKN2A IL10RA PARP1

Column: 41598_2018_33599_MOESM6_ESM.xlsx-D4-Upstream-Unnamed_0
Caption: leading to activation of IRF3/7, STAT1/2, and IFNAR and production of IFN-α/β (Supplementary Table **S5**)  Dataset 5
Genes (170): NR1H2 TNF IL33 EGR1 MET APP TRIM24 TLR2 CCND1 RXRB MAVS CCN1 TNFSF12 IL17F CCL19 CSF2 C5 PPT1 RELB STING1 TICAM1 TLR3 MUC1 TNFSF11 USP18 ERBB2 NR1H3 SIGIRR TBX2 SAA1 MAP3K1 PPARD FZD9 PIAS1 LTBR SMAD3 DOCK8 MIF PARP1 IL15 LYN IFNG CD38 LTF TLR5 IFNA4 ABCB4 IL2 KRT17 IRF7 ADAMTS12 XBP1 ABCA4 SOX4 IL10RA STAT1 MAP3K7 LGALS3BP JUN MAP2K6 IL1A LCN2 SOCS3 C3 KLF6 RELA BCL6 ICAM1 CD14 HRAS MAP2K7 PGF CLEC7A IL17A RDH8 RPSA NR3C1 E2F1 ACKR2 CCL5 MRTFA AGT JAK2 IL6 PCSK1 DNMT1 IL1RN BNIP3L CGAS RARRES2 STAT2 MOG IRF3 TLR4 F2 IL5 TNK1 SYK AIMP1 RIPK2 CEBPB S100A9 MAP2K3 STAT5A F2RL1 RIGI TRAF3IP2 FOXM1 C5AR2 CXCL12 RB1 ZFP36 VSIR CD40 IFNA2 HNF4A MRTFB PPP2CA PTGER4 RPTOR CXCL3 GHR IRF5 CCR5 HSPD1 NTN1 AREG FBXO32 IFNB1 DNASE2 FN1 TRPV4 ERN1 PTGER2 IKBKB IFIH1 PIK3R1 TP53 LAMA5 PLCE1 PTGS2 INS PPIF HGF IFNL1 C1QA MYD88 S100A8 NAMPT TLR7 ALB OSM GATA1 MYC IL21 IL1B TLR9 SAMSN1 MAPK14 SOCS1 MAP3K8 RABL6 CXCL2 TNNI3 LEP PTPN11 ABCG1 HOXA10 NBEAL2 HDAC1

Column: 41598_2018_33599_MOESM6_ESM.xlsx-D4-Upstream-Unnamed_10
Caption: leading to activation of IRF3/7, STAT1/2, and IFNAR and production of IFN-α/β (Supplementary Table **S5**)  Dataset 5
Genes (63): RARA FOXM1 PAX6 E2F3 RB1 INSIG1 IKBKB TCL1A E2F2 BCL6 PDLIM2 SPARC LTBR RBL2 TBX2 CEBPE HGF CD86 CDKN1A HOXA10 RABL6 BNIP3L ESR1 AREG IKBKG NUPR1 ERBB2 HDAC2 PTGER2 MYC EP400 HDAC1 MRTFA IL5 E2F6 PGR SMARCB1 CDKN2A CEBPA CD40 FBXO32 RELA TCF3 TP53 MEF2D DNMT1 RBL1 E2F1 NTRK2 NR3C1 CCND1 SMAD7 XBP1 CSF2 GATA1 VCAN CCNE1 PLAU KDM5B HNF4A CR1L MRTFB SRF

Column: 41598_2018_33599_MOESM5_ESM.xlsx-17XNL-Unnamed_0; 41598_2018_33599_MOESM5_ESM.xlsx-N67-Unnamed_0
Caption: 17XNL, investigation of individual gene expression showed low-level activation of Th1 pathway (Supplementary Fig. **S4**)  Dataset 4
Genes (8): ALAS2 HMBS UROS PPOX FECH CPOX ALAD UROD
